Paper: PMC8202011 (part 1 of 6)
Gene lists read by software from the paper's tables and supplementary files (Rummagene). Names were converted to human gene symbols, whatever the organism studied; row order is not kept.

Column: DataSheet_2.xls-MC-gene_id
Caption: healthy donors. DEGs of kidney cells from the glomerulus and tubules were provided in **Datasets 1**  Click here for additional data file
Genes (937): ABI1 ACADVL ACAP2 ACAT2 ACOX1 ACSM2A ACSM2B ACTB ACTR2 ADAMTS5 ADGRF1 ADGRG1 ADM AEBP1 AFMID AHCTF1 AHI1 AIF1 AIF1L AK3 AKAP12 AKR1B1 AKR1C1 ALDH1A1 ALDOB ALG3 ALPK2 ANAPC16 ANKRD1 ANKRD36 ANP32A ANP32B ANXA2 ANXA3 ANXA5 APBB1IP APOBEC3C APOE APOL6 APP APRT AQP2 ARCN1 ARHGAP12 ARHGDIB ARID5B ARL2 ARLN ARPC5 ASMTL ASRGL1 ASS1 ATF3 ATF5 ATF7IP ATP11A ATP1A1 ATP1B1 ATP2B1 ATP6AP1 ATP6V1E1 ATP6V1G1 ATXN10 BABAM2 BAG1 BAG3 BAZ1B BBLN BCL6 BEND6 BEX2 BEX3 BGN BHLHE40 BHLHE41 BIRC3 BLOC1S2 BLOC1S6 BNC2 BPTF BRD8 BSG BTN2A1 BUB1 BUD31 C19orf81 C1R C1RL C1S C22orf39 C3 C9orf78 CADM1 CALCOCO1 CALD1 CALM2 CAP1 CAPG CARHSP1 CASP4 CASR CAT CAVIN1 CAVIN3 CBR1 CCDC107 CCDC174 CCDC47 CCL2 CCN1 CCN2 CCNL1 CCNY CCSER2 CD24 CD59 CD81 CDC123 CDC5L CDH16 CDH2 CDH6 CDIPT CDK2AP2 CDK6 CDKL2 CDKN2C CDKN3 CENATAC CENPE CENPF CENPU CEP290 CFH CFL1 CHD4 CHD6 CHD9 CHI3L1 CKAP2 CKAP5 CKS1B CLCF1 CLDN1 CLDN10 CLDN16 CLDN19 CLDN3 CLDN4 CLDN7 CLDND1 CLIC5 CLINT1 CLK1 CLPX CLSTN1 CLSTN2 CMBL CMTM3 CNN2 CNTRL COA3 COBLL1 COL18A1 COL1A1 COMMD10 COPE COPRS COPS9 CORO1B CPLANE1 CPNE3 CPVL CRB2 CRBN CREB1 CREB5 CRIM1 CRTAC1 CRYAB CSGALNACT2 CSRNP1 CST6 CTDSPL CTNND1 CTSC CTSD CTSH CXCL1 CXCL14 CXCL2 CXCL6 CYBA CYFIP2 CYS1 CYSTM1 CYTH2 DAAM1 DAB2 DCN DCUN1D4 DDAH1 DDX17 DDX50 DDX52 DEPP1 DEPTOR DGUOK DHRS4 DHX40 DIAPH3 DIP2C DKK3 DLGAP5 DNAJB1 DNMT1 DOC2B DOCK1 DOCK11 DPP4 DPY30 DPYSL3 DUSP1 DYNC1H1 DYNC1I2 DYNC2I1 DYNC2LI1 EDF1 EDIL3 EDN1 EEF1E1 EFCAB13 EFCAB14 EFHD1 EFNA5 EGR1 EHF EHMT2 EIF1AX EIF3M ELF3 EMC9 EMP1 EMP3 ENAH ENO1 ENPEP EPB41L1 EPB41L2 EPCAM EPM2AIP1 EPS8 ERAP2 ERBB4 ERBIN ERCC2 ERCC6 ERMP1 ESCO1 ETS2 EXOSC8 F11R F2R F5 FABP5 FADS1 FADS2 FAT1 FBXO21 FBXO5 FCF1 FGB FGF1 FGG FIBP FILIP1L FKBP5 FN1 FNDC3B FOS FOSB FOSL1 FRMD4B FTH1 FTL FXYD4 G0S2 GABRP GADD45B GADD45G GADD45GIP1 GALNT3 GAPDH GBP2 GBP4 GDF15 GGCT GGNBP2 GLIPR1 GLRX2 GLS GLT8D1 GNA11 GNAS GNG12 GNS GOLIM4 GOLM1 GPAA1 GPATCH2 GPC4 GPNMB GPR108 GPR160 GPX3 GRB7 GSN GSTM3 GSTP1 GTF3A GTF3C6 H1-10 H1-3 H1-4 H2AZ1 HACD3 HBEGF HDAC1 HEXB HEXIM1 HIF1A HLA-B HLA-C HLA-DMB HLA-DRB5 HMG20B HMGB1 HMGB2 HMGCR HMGN2 HMGXB4 HNF1B HNRNPH3 HOXA7 HOXB2 HOXB4 HOXB6 HOXB7 HOXB9 HRCT1 HS3ST1 HSP90AA1 HSPA1A HSPA1B HSPA2 HSPA4 HSPE1 HSPH1 HUWE1 ICAM1 ID3 IER2 IER3 IFI16 IFI27 IFI6 IFIT2 IFIT3 IFITM2 IFITM3 IFNAR2 IFT25 IGFBP3 IGFBP4 IGFBP5 IL11 IL1R1 IL32 IL4I1 IL6ST IPO7 IRF1 IRX2 IRX3 ISG15 ISM1 ITGA1 ITGA3 ITIH5 ITM2C ITSN2 IVNS1ABP JAZF1 JUN JUNB JUND KAT6A KCNJ1 KDELR2 KDM2A KDSR KGD4 KIAA1191 KIFAP3 KIFC3 KLF10 KLF4 KLF5 KLF6 KLHDC2 KLHL9 KLK7 KMT2A KPNA2 KRT17 KRT19 KRT7 LAMB1 LAMP5 LARP6 LCN2 LDLR LDOC1 LEO1 LGALS1 LIMCH1 LIMS1 LITAF LLGL2 LMNA LMO7 LMOD1 LNPEP LPAR6 LPCAT2 LPGAT1 LPIN1 LPIN2 LPP LRP10 LRPAP1 LRRFIP1 LRRFIP2 LRRK2 LTB LTF LUC7L3 LUZP1 LZTFL1 MACC1 MAF MAFF MAGEF1 MAGI3 MAL MAL2 MALSU1 MALT1 MAP1LC3B MAP3K20 MAP4K5 MAP7D3 MARCKS MARK3 MCL1 MCTS1 MEAF6 MECOM MED8 MFGE8 MFHAS1 MGLL MGME1 MGP MGST1 MICOS10 MID1IP1 MIDN MIF MIS18BP1 MITF MKI67 MLLT6 MMP14 MOB4 MPC2 MPHOSPH6 MPV17 MPZL1 MRPS6 MSRB3 MT-ATP8 MT-CYB MT-ND4L MT1E MT1F MT1G MT1H MT1M MT1X MT2A MTCH2 MTRFR MTRR MTUS1 MUC1 MUC15 MYC MYEF2 MYL9 MYO10 NAPEPLD NAT8 NBL1 NCAPG NCOA7 NDUFS1 NDUFV1 NDUFV2 NEFL NEFM NEURL3 NEXN NFIB NFIX NFKBIA NFKBIZ NHP2 NIBAN1 NID2 NIPSNAP2 NLRP1 NME1 NME4 NMT1 NOL8 NPEPPS NPHS2 NPR3 NPTN NRP2 NSD3 NTRK2 NUAK2 NUCB2 NUDCD1 NUDT4 NUDT5 NUP58 NUPR1 NUSAP1 ODF2L OGFRL1 ORC4 OSTC OSTM1 OTUB1 OXR1 OXTR P3H2 P4HB PAFAH1B1 PAFAH1B2 PAG1 PALM3 PAPPA PAPPA2 PBXIP1 PCMTD1 PCP4 PDCD10 PDCD6 PDCD6IP PDE4D PDGFC PDRG1 PDZK1IP1 PEA15 PEBP1 PET100 PFKFB3 PGAP6 PGM2L1 PHC2 PHKB PHLDA2 PHPT1 PIAS1 PIAS2 PIGG PIK3R1 PIM1 PIM3 PINK1 PKD2 PLAAT3 PLAAT4 PLAU PLCB1 PLCB4 PLEKHA1 PLP2 PLPP1 PLPP2 PLXDC2 PLXNB2 PMAIP1 PMM1 PNRC1 POU3F3 PPDPF PPFIA1 PPIG PPP1CC PPP1R11 PPP1R12A PRDX2 PREPL PRKCSH PRKX PRLR PROM1 PRP4K PRSS22 PRSS8 PSAT1 PSENEN PSIP1 PSMA2 PSMA3 PSMA7 PSMB9 PSMC1 PSMD7 PSME2 PSME3IP1 PSMG4 PTN PTPN1 PTTG1 QDPR RAB10 RAB25 RAB2A RAB34 RAB6A RABEP1 RAD17 RAP1B RARRES1 RARS2 RASD1 RASSF4 RBM17 RBM3 RBM33 RBM8A RBMS3 RBP1 RBPMS RCN1 RERE REXO2 RFC1 RFLNB RFTN1 RGS10 RHOB RHOBTB3 RIC3 RIC8B RNASEH2B RNASET2 RNF13 RNF145 RNF168 RNF19A RNF44 RNF5 RNF7 RO60 RPF2 RPL22L1 RPL23A RPL3 RPL41 RPS29 RRAD RSL24D1 RSRC1 RSRC2 RUFY2 RYBP S100A1 S100A13 S100A14 S100A4 SAA1 SAFB2 SAMD8 SAP18 SAP30BP SARAF SAT1 SC5D SCCPDH SCD5 SCN9A SCOC SCRN1 SCRN2 SCTR SDC1 SDC4 SDCCAG8 SDHA SEC61G SECISBP2L SECTM1 SELENOM SELENOP SERPINA1 SERPING1 SETD5 SETX SEZ6L2 SFRP1 SFRP2 SFT2D1 SFXN1 SGK1 SGO2 SH3BP4 SH3KBP1 SH3RF1 SHLD2 SINHCAF SIPA1L2 SKIL SLC12A1 SLC22A8 SLC26A2 SLC2A1 SLC35F6 SLC37A4 SLC38A2 SLC39A14 SLC39A6 SLC3A1 SLC4A11 SLC4A7 SLC5A3 SLC6A12 SLCO4C1 SLFN5 SLPI SMARCA5 SMARCD3 SMC2 SMC4 SMIM14 SNAPC1 SNAPIN SNRK SNRPD1 SNRPF SNRPG SNRPN SNX5 SOCS3 SOD2 SOD3 SOX4 SOX9 SPARC SPIN1 SPINT2 SPNS2 SPOCK2 SPON2 SPP1 SPPL3 SQLE SREK1 SRGN SRRM2 SRSF5 SSPN STAM STAT1 STAT3 STK38L STOML2 STX7 SUCLG1 SUCNR1 SUCO SUDS3 SULF2 SUPT20H SUPT5H SVIL SWAP70 SYK SYNE1 SYNE2 SYPL1 SYTL2 TACSTD2 TAGLN TAGLN2 TAOK1 TBK1 TCEAL3 TCEAL8 TEAD1 TECR TENM3 TEX264 TFAP2B TGFB1I1 TGOLN2 THAP5 THBS1 THOC2 THOC7 THSD7A THY1 TIA1 TIMM44 TIMP1 TIMP3 TLE1 TLE5 TLN1 TM9SF2 TMA7 TMED1 TMEM213 TMEM223 TMEM230 TMEM37 TMEM50B TMEM51 TMEM59 TMEM87A TMPRSS4 TMSB4X TNFAIP2 TNFRSF1A TNNI1 TNNT2 TOB1 TOP2A TOP2B TOPORS TPM2 TPM3 TPM4 TPX2 TRA2A TRAM1 TRIM2 TRMT10C TSC22D2 TSGA10 TSLIG2 TSPAN14 TSPAN2 TSPAN33 TSPAN5 TSPAN6 TSPAN8 TSPO TSTD1 TSTD2 TTK TUBA1B TUBB2A TYMS UACA UBC UBE2C UBE2Q1 UBE2S UBXN1 UCHL1 UGGT1 UGP2 UGT8 UMOD UNC50 UPF3B UQCC5 UQCR11 UQCRHL USP1 USP33 USP47 USP53 USP9X VAMP5 VAV3 VBP1 VCAM1 VCAN VDAC1 VDAC2 VGLL4 VIM VPS29 VPS4B WASF2 WASHC2A WFDC2 WT1 WWC2 XBP1 XPA YTHDC1 YY1 ZBTB38 ZC3H13 ZC3H6 ZDHHC6 ZFHX3 ZFP36 ZFP36L1 ZFP36L2 ZHX3 ZMAT2 ZNF106 ZNF140 ZNF207 ZNF326 ZNF37A ZNF721

Column: DataSheet_2.xls-EC-gene_id
Caption: healthy donors. DEGs of kidney cells from the glomerulus and tubules were provided in **Datasets 1**  Click here for additional data file
Genes (597): AASDHPPT ACAT1 ACKR1 ACSM2A ACTB ACTR2 ACTR3 ADAMTS1 ADGRF5 ADGRL2 ADI1 AHI1 AIFM1 AK4 AKAP11 AKAP12 AKR1B1 AKT3 ALDOB ANGPT2 ANK2 ANKRD37 ANXA1 ANXA3 AOPEP AOX1 APOE APOLD1 APP AQP2 ARFGEF1 ARHGDIB ARID5B ARL4A ARL4D ARL5B ARL6IP1 ARPC1B ARPP19 ARRDC3 ATF3 ATF4 ATP1B1 ATP5F1E ATP5MC3 ATP5ME ATP5PD B3GNT5 BAG3 BASP1 BBOX1 BEX5 BHLHE40 BKGD BMP2 BMP4 BRD2 BRI3 BST2 BTBD3 BTG1 BTG2 BZW1 C11orf58 C11orf96 C12orf75 C1R C1orf21 C2CD4B C3 C5orf24 CALCOCO2 CALCRL CANX CAP1 CAPZB CARHSP1 CAV1 CAVIN1 CCDC68 CCL2 CCN1 CCN2 CCND1 CCNL1 CCRL2 CCT3 CD109 CD14 CD200 CD24 CD46 CD83 CD93 CDC123 CDC50A CDH6 CDKN1A CDKN2AIP CEBPG CH25H CHCHD10 CHORDC1 CKS2 CLDN15 CLDN4 CLIC4 CLK1 CLSTN1 CLTRN CLU CMIP CNN3 COL15A1 COL3A1 COL4A1 COL4A2 COPE COX8A CPM CRHBP CRYAB CSNK2A1 CSRNP1 CTNNA1 CTNNAL1 CTSA CTSB CUL3 CUL5 CUX1 CXCL1 CXCL12 CXCL14 CXCL2 CXCL3 CXCL8 CYBA CYP1B1 DBI DCXR DDIT3 DDX1 DEFB1 DEPP1 DLC1 DNAJA1 DNAJB1 DNAJC3 DNM1L DPYS DUSP1 DUSP23 DUSP5 DYNC1I2 DYNLT1 ECSCR EDIL3 EDN1 EDNRB EFEMP1 EGFL7 EGR1 EGR2 EHD4 EHHADH EIF2S2 EIF3I EIF4A2 EIF4A3 EIF4E2 EIF5 ELF3 ELK3 ELOC EMX2 ENO1 ENPEP EPAS1 EPRS1 ERAP2 ESM1 ETS1 ETS2 F2RL3 F8 FABP5 FAM107B FAM167B FAM177A1 FAM241A FBXO21 FCHO2 FCN3 FGB FILIP1L FKBP1A FKBP5 FLT1 FMO2 FNBP1L FNBP4 FOS FOSB FOXC1 FRG1 FRMD3 FTH1 FXYD2 FXYD4 G0S2 GADD45B GADD45G GATM GBP1 GDF15 GDF3 GFM1 GIMAP4 GIMAP8 GJA4 GLO1 GNB1 GOT1 GPM6A GPX1 GPX3 GSN GSTO1 GTF2B GYPC H1-10 H1-2 H1-3 H1-4 H2AZ1 H3-3B HADHA HEBP1 HECW2 HES1 HEXIM1 HLA-C HLA-DRB5 HNRNPAB HNRNPC HOOK1 HSP90AA1 HSP90AB1 HSPA1A HSPA1B HSPA2 HSPA6 HSPA8 HSPB1 HSPD1 HSPE1 HSPH1 HYAL2 ICAM1 ICAM4 ID1 ID3 IER2 IER3 IER5 IFI27 IFI44L IFI6 IFIT2 IFIT3 IFITM2 IFITM3 IFNAR1 IFRD1 IGFBP5 IL17RB IL1R1 IL32 IL33R IL3RA IL6 IL6ST ING1 INSR IRF1 IRF7 ISG15 ITGA1 ITGB8 ITIH5 ITM2C IVNS1ABP JAM2 JUN JUNB JUND KCNJ15 KCTD12 KDR KGD4 KIAA1191 KIFAP3 KLF10 KLF4 KLF6 KLHL5 KNG1 LACTB2 LDB2 LEPROT LGALS2 LGALS3 LGMN LPP LRG1 LRP2 LRRFIP1 LUC7L LYVE1 MAF MAFF MAL MAN1A1 MAP1LC3B MCL1 MDH1 MECOM MFGE8 MGP MGST1 MIA2 MIA3 MICOS10 MIF MORF4L1 MPZL2 MRC1 MRPL18 MRPS31 MRPS6 MSN MT-ATP8 MT-CO3 MT-CYB MT-ND4L MT1A MT1E MT1F MT1G MT1H MT1X MT2A MTMR6 MX1 MYADM MYC MYO6 NAA38 NAPSA NARS1 NAT8 NDUFA1 NDUFA13 NDUFA5 NDUFB1 NFIL3 NFKBIA NFKBIZ NID1 NMT1 NPAT NR1H4 NR4A1 NR4A2 NRP1 NTN4 NXT1 OAS1 OASL ODC1 ODF2L OLFML3 OSBPL8 PABPC1 PAFAH1B1 PBX1 PCDH17 PCK1 PCSK1N PDCD10 PDCD5 PDIA3 PDLIM1 PDZK1 PDZK1IP1 PECAM1 PET100 PFDN6 PFN1 PHLDA1 PICALM PIK3C2A PIP4K2A PLAAT4 PLK2 PLPP3 PMAIP1 PNISR PNRC1 POMP POU3F3 PPDPF PPP1R14A PPP1R15A PPP1R15B PPP1R7 PPP2R3A PRKAR2A PRNP PROS1 PRSS23 PSMA2 PSMB1 PSMC1 PTMA PTMS PTPN1 PTPN11 PUM3 RAB10 RAB13 RAB2A RAB5C RAB8B RAI14 RANBP3L RAPGEF5 RARRES1 RARRES2 RASSF4 RBBP6 RBBP8 RBM25 RBM3 RBMS1 RBP5 RBP7 RBPMS REG1A RETREG1 RFC1 RFLNB RGCC RGS16 RIOK3 RIPK2 RNASE1 RND1 RNF213 RO60 RPL22 RPL27 RPL38 RPL41 RPL6 RPS29 RPS9 RSAD2 RSPO3 RSRC2 RSRP1 S100A11 S100A4 S100A6 SAT1 SCIN SCP2 SDCBP SEC14L1 SEC31A SELE SERPINA1 SERPINE2 SERPING1 SERTAD1 SESN3 SETD3 SETX SH3BP5 SH3GLB1 SHISA3 SIPA1L2 SLC12A1 SLC13A1 SLC13A3 SLC14A1 SLC16A9 SLC20A1 SLC2A3 SLC38A2 SLC3A1 SLC4A4 SLC51B SLCO2A1 SLFN5 SLK SLPI SNRK SNX10 SOCS1 SOCS2 SOCS3 SOCS4 SOD2 SOS1 SOST SOX4 SPARC SPATS2L SPCS3 SPP1 SRGN SRP54 SRSF11 SRSF2 SRSF7 SSTR2 STARD7 SUCLG1 SUCNR1 SULF2 SULT1A1 SYNE1 SYNE2 TACSTD2 TAF7 TAGLN2 TAOK1 TAX1BP1 TBC1D15 TBC1D4 TCF12 TCP1 TFPI2 TGFBR2 THBD TIFA TIMP1 TIPARP TKT TLN1 TM4SF18 TM9SF2 TMA7 TMEM165 TMEM176A TMEM176B TMEM255B TMEM70 TMTC1 TNFAIP3 TNFRSF10D TNFSF10 TPM3 TPM4 TPT1 TRA2B TRAM1 TRIM24 TSC22D1 TSPAN1 TSPYL2 TUBB2A TUBB4B UBB UBC UBE2L6 UGT2A3 UHMK1 UMOD UPP1 UQCRFS1 VCAN VIM VPS25 VWA1 WDR72 WSB1 XAF1 YWHAB YWHAE YWHAH ZFAND2A ZFP36 ZNF385D ZNFX1

Column: DataSheet_2.xls-Pod-gene_id
Caption: healthy donors. DEGs of kidney cells from the glomerulus and tubules were provided in **Datasets 1**  Click here for additional data file
Genes (2262): AASDHPPT ABCA5 ABCF3 ABHD2 ABI1 ABRACL ACAA2 ACADM ACAT1 ACAT2 ACBD3 ACOT7 ACOT8 ACP1 ACSM2B ACTB ACTG1 ACTN4 ACTR10 ACTR1A ACTR3 ACTR6 ACTR8 ADAMTS19 ADAMTS9 ADAR ADD3 ADGRG1 ADH5 ADI1 ADIRF ADK ADM ADNP ADO ADORA1 ADPGK ADRM1 AEBP2 AFF4 AFG3L2 AGPAT1 AGPAT2 AGPAT3 AHI1 AIF1 AIFM1 AK2 AKAP12 AKAP13 AKR1B1 AKR1C3 AKR7A2 ALDH2 ALDH3A2 ALDH6A1 ALDH7A1 ALDH8A1 ALDH9A1 ALDOB ALG11 ALG14 ALPK2 ALS2CL AMFR AMOT AMZ2 ANAPC13 ANAPC16 ANK2 ANKIB1 ANKRD10 ANKRD11 ANKRD17 ANKRD33B ANKRD37 ANKRD39 ANKRD9 ANP32A ANP32E ANPEP ANTXR1 ANXA11 ANXA7 AOX1 AP1S1 AP1S2 AP3M1 AP3M2 APC APH1A APLN APOBEC3C APOE APOL1 APOOL APP APRT AQP1 AQP3 AREG ARF6 ARFGAP3 ARFGEF1 ARHGAP18 ARHGAP19 ARHGAP24 ARHGAP28 ARHGAP35 ARHGEF3 ARHGEF40 ARID1B ARL13B ARL16 ARL2 ARL2BP ARL6IP1 ARL8A ARMCX2 ARMH4 ARPC1A ARPC2 ARPC3 ARPP19 ARRDC4 ASS1 ATAD1 ATG14 ATG3 ATIC ATP10D ATP13A3 ATP1A1 ATP2A2 ATP2B1 ATP5F1C ATP5IF1 ATP5ME ATP5MF ATP5MG ATP5MK ATP5PD ATP6V0B ATP6V0D1 ATP6V1H ATP8B1 ATXN1 ATXN7L3B AUH AXDND1 AXL B2M B3GALT2 B9D1 BABAM1 BACE1 BACH1 BAG5 BAIAP2 BAMBI BANK1 BAZ1A BBIP1 BBS2 BBS4 BBS7 BBX BCAP29 BCAP31 BCAR3 BCAS3 BCAT2 BCCIP BCL3 BDH2 BEX4 BHMT BIRC3 BIRC6 BKGD BLOC1S1 BLTP1 BLTP3B BLVRA BLVRB BMERB1 BMI1 BMP2 BMP4 BMP7 BOD1L1 BOLA3 BORCS7 BPNT2 BRAP BRCC3 BRD4 BRF2 BRIX1 BRK1 BRMS1 BSG BST1 BST2 BTBD3 BTF3 BTG1 BTG3 BTN2A2 BUB3 BZW1 C11orf68 C12orf57 C12orf76 C15orf61 C17orf75 C19orf12 C1GALT1 C1GALT1C1 C1QBP C1R C1RL C1S C1orf115 C1orf122 C1orf35 C2orf76 C3 C5orf15 C6orf120 C6orf136 C8orf33 C9orf78 CA2 CABCOCO1 CADM1 CALCOCO2 CALD1 CALR CAMK2A CAMK2G CAMK2N1 CANT1 CANX CAPN2 CAPN7 CAPZB CARD16 CARHSP1 CASP8AP2 CASTOR1 CBX1 CBX3 CCAR1 CCAR2 CCDC12 CCDC122 CCDC124 CCDC137 CCDC148 CCDC152 CCDC174 CCDC186 CCDC24 CCDC28A CCDC6 CCDC66 CCDC68 CCDC85C CCDC92 CCL2 CCN1 CCN2 CCN6 CCNC CCND1 CCND3 CCNH CCNI CCNL2 CCNQ CCNT1 CCT4 CCT7 CCT8 CD151 CD164 CD24 CD2AP CD320 CD46 CD47 CD55 CD58 CD59 CD63 CD81 CDC14A CDC23 CDC37 CDC42 CDC50A CDH16 CDH6 CDK11B CDK2AP2 CDK4 CDK6 CDKN1A CDKN1C CDKN2AIP CDS2 CDV3 CEBPD CEBPZ CEBPZOS CEMIP2 CENPC CENPQ CENPX CERS4 CERS5 CERS6 CERT1 CES2 CETN3 CFAP45 CFAP68 CFAP97 CFH CFI CFLAR CGGBP1 CGNL1 CHCHD3 CHCHD5 CHD3 CHD9 CHI3L1 CHML CHMP1B CHMP2B CHPT1 CHRAC1 CIAO1 CIAO2A CIAO2B CIRBP CISD1 CITED2 CKAP5 CKB CKLF CKS1B CLASP2 CLCN3 CLDN5 CLIC1 CLIP3 CLIP4 CLK1 CLN5 CLPTM1 CLTB CLTRN CLU CLYBL CMAS CMBL CMSS1 CMTM3 CNBP CNDP2 CNIH1 CNOT1 CNOT4 CNOT6L CNOT7 CNPY2 CNTN3 COA4 COBLL1 COL3A1 COL4A3 COLGALT2 COMMD1 COMMD3 COMMD4 COMMD6 COMMD7 COMMD8 COMT COPA COPB1 COPE COPRS COPS3 COPZ1 COPZ2 COQ4 CORO1B COX14 COX4I1 COX7A2 COX7B COX8A COXFA4 CPEB4 CPNE8 CPPED1 CREBBP CREBRF CRELD1 CRELD2 CRIM1 CRIP2 CRK CRYAB CSDC2 CSGALNACT2 CSNK1A1 CSNK1D CSTB CTBP2 CTDNEP1 CTNNAL1 CTNND1 CTSB CTSH CTSL CTSS CTSV CTTNBP2 CTTNBP2NL CUEDC2 CUL4A CUL5 CUTA CUX1 CWC15 CWC22 CWF19L2 CXADR CXCL12 CXCL14 CXXC5 CYB561 CYB561D2 CYB5D2 CYB5R1 CYB5R3 CYBA CYC1 CYCS CYLD CYP1B1 CYP20A1 CYP4V2 CYSTM1 DACH1 DAG1 DAP DAPK1 DARS1 DAZAP2 DBI DBP DBT DCAF10 DCAF7 DCAF8 DCN DCTN5 DDAH1 DDB1 DDHD1 DDIT3 DDOST DDX23 DDX24 DDX3Y DDX41 DDX42 DDX46 DDX49 DDX5 DDX50 DEFB1 DEGS1 DEK DENND10 DENR DERL2 DESI2 DGUOK DHDDS DHFR DHPS DHRS3 DHRS7B DHRSX DHTKD1 DHX16 DHX40 DHX8 DIDO1 DLC1 DLG1 DMAC2L DMXL1 DNAJA1 DNAJB1 DNAJB11 DNAJB9 DNAJC1 DNAJC10 DNAJC15 DNAJC19 DNAJC2 DNAJC25 DNAJC3 DNAJC9 DNPH1 DNTTIP2 DPP4 DPY19L3 DPYD DPYSL3 DRAP1 DSG2 DSP DST DTD1 DTWD1 DUSP3 DUT DYM DYNC1H1 DYNC1I1 DYNC1LI2 DYNLL1 DYNLT1 DYNLT3 EBAG9 ECHDC1 ECHDC2 ECI1 ECM1 ECPAS ECRG4 EDEM3 EDIL3 EEF1A1 EEF1D EFEMP1 EFHD1 EFNB1 EGLN1 EHBP1 EI24 EIF1 EIF1AD EIF1AX EIF1AY EIF2AK1 EIF2AK2 EIF2B1 EIF3E EIF3H EIF3K EIF4A2 EIF4A3 EIF4B EIF4E3 EIF6 ELF2 ELK4 ELOC ELOVL4 ELOVL5 ELP5 EMC1 EMC3 EMC6 EMC7 EMILIN1 EML2 EML4 ENC1 ENO1 ENOPH1 EPDR1 EPHX2 EPS8 ERAP2 ERBIN ERC1 ERGIC1 ERGIC2 ERGIC3 ERH ERICH1 ERO1B ERRFI1 ESD ESF1 ESYT1 EVA1B EVI5 EWSR1 EXOC1 EXOC3 EXOC7 EXOC8 EXOSC4 EXOSC8 EXOSC9 EXT1 EZH1 F3 F5 FAABTP FAF2 FAH FAHD1 FAM107B FAM114A1 FAM133B FAM13B FAM162A FAM168B FAM177A1 FAM180A FAM204A FAM20C FAM228B FAM3A FAM47E FAM50A FAM53C FAM81A FAM89A FARP1 FBP1 FBXL17 FBXL5 FBXO21 FBXO33 FBXW2 FDPS FEZ2 FGB FGF1 FGF9 FGG FH FICD FKBP15 FKBP1A FKBP2 FKBP5 FKBP9 FLII FLNA FLOT1 FLRT3 FNBP1 FNBP4 FNDC3B FNTB FOS FOXC1 FRMD4B FRY FSTL1 FUBP1 FUCA2 FUNDC2 FXYD2 FYN FYRD1 FZD7 G0S2 G6PC3 GABARAP GABARAPL2 GABPB2 GADD45A GADD45B GALNT1 GAPDH GAR1 GAREM1 GAS1 GAS6 GATAD2A GATM GBA3 GBE1 GDI1 GET1 GIGYF2 GINM1 GLCE GLO1 GLOD4 GLRX2 GLUD1 GMDS GMFB GNAI2 GNAI3 GNAS GNB2 GNPAT GNPTAB GOLGB1 GOLIM4 GOLM2 GOLPH3 GOPC GORASP2 GOSR1 GOT2 GPATCH11 GPATCH8 GPBP1 GPC6 GPX3 GPX8 GRB2 GRIK2 GRPEL1 GSTA1 GSTM3 GTF2A1 GTF2A2 GTF2F1 GTF2F2 GTF2H3 GTF2H5 GTF2I GTF3A GULP1 GXYLT1 H1-10 H1-2 H1-4 H2AC6 H2AJ H2AZ2 H2BC12 H4C3 H6PD HACD2 HACD3 HADH HADHB HAUS1 HAUS6 HBEGF HCFC1R1 HDAC1 HDGF HDHD2 HDLBP HEATR6 HEBP2 HECTD1 HERPUD1 HES1 HEXB HEXIM1 HIBCH HIF1A HIF1AN HIGD2A HINT1 HIPK2 HIRIP3 HIVEP2 HLA-A HLA-B HLA-C HLA-DRA HLA-E HLTF HM13 HMBS HMGB2 HMGB3 HMGN1 HMGN2 HMGN4 HMGN5 HMGXB4 HNRNPA0 HNRNPA2B1 HNRNPA3 HNRNPD HNRNPDL HNRNPF HNRNPH1 HNRNPH3 HNRNPK HOOK3 HOXA10 HOXA7 HOXA9 HOXD1 HOXD8 HPGD HPRT1 HPS1 HS3ST1 HSBP1L1 HSD17B12 HSP90AB1 HSP90B1 HSPA12A HSPA1B HSPA5 HSPA8 HSPB1 HSPD1 HTATIP2 HTATSF1 HYAL2 HYI IAH1 IARS1 ICAM1 ICMT ID3 IDI1 IDS IER2 IER3 IFI16 IFI27 IFI6 IFIT1 IFIT5 IFITM2 IFITM3 IFNAR1 IFNGR1 IFRD2 IFT20 IFT27 IFT43 IFT52 IFT57 IFT74 IFTAP IGF1 IGF2R IGFBP2 IGFBP4 IGFBP7 IL17RD IL1RAP ILF3 ILKAP ILRUN IMPACT ING2 INSIG2 INSR IPO7 IPO8 IQCK IQGAP1 IRAK1BP1 IRF1 ISCA2 ISCU IST1 ITCH ITGA1 ITGAV ITGB1 ITGB1BP1 ITGB3 ITIH5 ITM2A ITM2C ITPRIPL2 ITSN2 IVD IVNS1ABP JADE1 JAK1 JAM3 JHY JKAMP JMJD8 JPT1 JTB JUN JUNB KANK2 KAT6A KBTBD11 KCNJ15 KCNJ16 KCTD7 KDELR2 KDELR3 KDM5A KIF3B KIFAP3 KIRREL1 KLF6 KLHDC10 KLHDC2 KLHDC3 KLHL27 KLHL42 KLHL9 KLK6 KLK7 KMT2E KNG1 KNOP1 KPNA4 KPNA5 KPNA6 KPNB1 KRCC1 KRIT1 KRT10 KRT7 KRT8 KYAT1 L3HYPDH LACTB2 LAMC1 LAMP1 LAMTOR1 LAP3 LAPTM4A LARP1B LARP7 LATS1 LATS2 LBH LCA5 LCOR LDHA LDHB LENG1 LGALS1 LGMN LHFPL6 LIMA1 LIMS1 LLPH LMAN1 LMBRD2 LMNA LNPEP LNPK LOX LPAR6 LPCAT2 LPIN1 LPIN2 LPL LPP LRP10 LRP2 LRRC2 LRRC4 LRRC58 LRRC8A LSM10 LSM4 LSM6 LSM8 LTA4H LTBP3 LTBR LUC7L3 LYPLAL1 LYSMD3 LYZ MACF1 MACO1 MAF MAF1 MAFF MAFG MAGEF1 MAGOH MAIP1 MAK16 MAL MAL2 MALT1 MAN1A1 MAN2B2 MANF MANSC1 MAP1A MAP1B MAP1LC3A MAP1LC3B MAP2 MAP3K13 MAP3K4 MAP4K3 MAP4K5 MAP7D1 MAPK1 MAPRE2 MARF1 MARK3 MARVELD2 MAT2A MAT2B MBD4 MBIP MBNL1 MBNL2 MBTPS1 MCFD2 MCM6 MCRS1 MCUR1 MDH2 MEAF6 MED13 MED28 MED29 MED31 MED7 MEF2D MEGF8 MEGF9 METTL23 METTL5 METTL9 MFSD1 MGAT5 MGP MIA3 MICAL2 MICOS10 MICOS13 MIEF1 MINK1 MIS18A MITF MKLN1 MLF1 MMADHC MMGT1 MMP28 MMP7 MOB1A MORC3 MORF4L1 MORF4L2 MOSMO MPC1 MPC2 MPHOSPH6 MRC2 MRM2 MRPL1 MRPL12 MRPL13 MRPL17 MRPL18 MRPL2 MRPL20 MRPL21 MRPL35 MRPL36 MRPL37 MRPL4 MRPL40 MRPL42 MRPL43 MRPL44 MRPL50 MRPL52 MRPL54 MRPL9 MRPS12 MRPS16 MRPS18A MRPS18B MRPS21 MRPS26 MRPS31 MRPS35 MRPS5 MRPS6 MSANTD4 MSH2 MSH3 MSL3 MSMO1 MSN MSRB3 MT-ATP8 MT-CO1 MT-CYB MT-ND4L MT-ND5 MT-ND6 MT1E MT1F MT1G MT1H MT1HL1 MT1X MT2A MTCH1 MTCH2 MTDH MTHFS MTIF2 MTMR6 MTPN MTRF1L MTSS1 MTUS1 MTX2 MUS81 MVB12A MXD4 MXI1 MXRA8 MYADM MYCBP2 MYG1 MYL12A MYL3 MYL6 MYL9 MYLK MYO1B MYO1D MYO1E MYOZ2 MYSM1 MZT2A NAA20 NAA50 NAB1 NABP2 NAE1 NAGK NAMPT NAP1L4 NAPEPLD NAPG NARS1 NAT14 NAT8 NAXD NBEAL1 NBN NBR1 NCBP3 NCOA1 NCOA4 NCOA7 NCOR2 NDN NDNF NDRG2 NDUFA10 NDUFA13 NDUFA2 NDUFA3 NDUFA6 NDUFA9 NDUFAF2 NDUFAF3 NDUFB11 NDUFB2 NDUFB3 NDUFB5 NDUFB7 NDUFB9 NDUFC1 NDUFC2 NDUFS1 NDUFS2 NDUFS6 NDUFS7 NDUFS8 NDUFV2 NEBL NECAB1 NECAP2 NECTIN2 NEDD8 NELL1 NEMF NENF NES NEXN NFATC2IP NFE2L1 NFIB NFKBIB NFU1 NHERF1 NHLRC2 NINJ1 NIP7 NIPAL3 NIPSNAP3A NKAP NKD1 NKIRAS2 NLGN4Y NLK NME3 NMRK1 NMT1 NNMT NOB1 NOL7 NOM1 NOMO1 NOP14 NOP53 NOP56 NOP58 NOS1AP NOVA1 NOX4 NPC2 NPHS1 NPHS2 NPM1 NPR1 NPR3 NPTN NQO1 NR2F2 NR3C1 NRDE2 NRIP2 NSA2 NSD1 NSFL1C NSMCE4A NSUN6 NSUN7 NT5C NTAN1 NTMT1 NTRK2 NUCB2 NUDC NUDCD2 NUDT21 NUFIP1 NUP37 NUP50 NUP58 NUP85 NUP98 NUS1 NUTF2 OARD1 OAT OCIAD1 OCIAD2 ODF2L OMA1 OPA1 OPA3 OPN3 ORMDL1 OSBPL9 OST4 OSTC OSTF1 OSTM1 OTUB1 OTUD4 OXR1 OXSR1 P3H1 P3H2 P4HA1 P4HB P4HTM PAAF1 PABPC1 PABPN1 PACS2 PAFAH1B2 PAIP2 PALM3 PAPOLA PAPPA PAQR3 PARD3 PARD3B PARD6B PARL PARP4 PARVA PATJ PAWR PBLD PCARE PCBD1 PCCB PCM1 PCMTD1 PCMTD2 PCNP PCOLCE2 PCSK1N PDAP1 PDCD2 PDCD4 PDCD5 PDCD6 PDE4B PDE4DIP PDE7B PDGFA PDHA1 PDHB PDIA4 PDIA6 PDLIM1 PDLIM3 PDSS2 PDXDC1 PDXK PDZD11 PDZK1IP1 PEA15 PEBP4 PEF1 PELO PEMT PEPD PET100 PET117 PEX10 PEX11B PEX3 PEX7 PFDN2 PFDN6 PGAM1 PGLS PGP PGRMC1 PGRMC2 PHACTR2 PHACTR3 PHACTR4 PHB2 PHF10 PHF13 PHF5A PHKB PHYH PIEZO1 PIGF PIGP PIGR PIGX PIK3C3 PIK3CA PIK3CB PIK3IP1 PIK3R1 PINLYP PITPNB PKD2 PKN1 PKN2 PLA2R1 PLAAT4 PLBD1 PLD3 PLEKHA2 PLEKHA3 PLEKHA4 PLEKHA5 PLEKHO1 PLIN2 PLP2 PLS3 PLTP PLXNB1 PLXNB2 PMEPA1 PMPCB PMVK PNISR PNMA2 PNN PNPLA8 PODXL POGLUT1 POGLUT3 POLE3 POLE4 POLI POLK POLR1D POLR2A POLR2C POLR2D POLR2E POLR2L PON2 POR PPA1 PPA2 PPCDC PPCS PPDPF PPFIA1 PPHLN1 PPIA PPIB PPIC PPID PPIG PPIL4 PPIP5K2 PPP1CA PPP1CB PPP1CC PPP1R12A PPP1R14A PPP1R15A PPP1R15B PPP1R2 PPP1R3B PPP2CA PPP2R1A PPP2R3A PPP2R5E PPP3CC PPP6R3 PPT1 PPT2 PRAF2 PRCP PRDM2 PRDM5 PRDX3 PRDX6 PRICKLE1 PRKACB PRKAG1 PRKAR2B PRKCI PRKCSH PRMT1 PROS1 PRP4K PRPF38B PRPF6 PRR13 PRRC2B PRSS23 PSENEN PSIP1 PSMA2 PSMA4 PSMB5 PSMC1 PSMC2 PSMC3 PSMC4 PSMC5 PSMC6 PSMD1 PSMD14 PSMD3 PSMD5 PSMD7 PSME1 PSME2 PSMF1 PSMG1 PTBP1 PTEN PTGDS PTGER4 PTGES2 PTGES3 PTH1R PTMA PTOV1 PTP4A1 PTPA PTPN1 PTPN11 PTPN12 PTPN13 PTPN18 PTPN2 PTPRA PTPRD PTPRN2 PTPRO PTRHD1 PTS PTTG1IP PUM1 PUM3 PURA PUS3 PVALB PVR PWP1 PXMP2 PXMP4 QDPR QRICH1 R3HDM2 RAB10 RAB11A RAB11FIP1 RAB11FIP2 RAB1A RAB5IF RAB7A RABAC1 RABEPK RABL6 RAC1 RAD1 RAD17 RAD23A RAET1E RAMP1 RAMP3 RAN RANBP1 RAP1A RAP1GDS1 RAPGEF2 RARS1 RASL11B RASSF4 RASSF6 RASSF8 RBFOX2 RBM18 RBM25 RBM26 RBM3 RBM39 RBM43 RBM8A RBMS1 RBMS2 RBMXL1 RC3H1 RCN1 RCN2 RECQL REEP5 REG1A RELL1 RERE RERG RETREG1 REV1 RFC1 RFK RFLNB RGN RGS3 RHEB RHOA RHOBTB3 RHOC RHOQ RHOT1 RIC8B RIOK3 RIPK2 RIPOR2 RLIM RMDN1 RNASEH1 RNASEH2B RNASEH2C RNASET2 RNF10 RNF13 RNF130 RNF167 RNF213 RNF220 RNF38 RNF41 RNF7 RNMT ROCK2 ROMO1 RP9 RPA2 RPA3 RPAIN RPAP2 RPIA RPL11 RPL12 RPL13 RPL13A RPL18 RPL19 RPL22L1 RPL23 RPL23A RPL26 RPL28 RPL3 RPL36AL RPL6 RPL7 RPL7A RPL7L1 RPL8 RPL9 RPLP2 RPN1 RPS10 RPS15 RPS18 RPS19BP1 RPS21 RPS27L RPS6KA3 RPS7 RPS9 RPSA RRAGA RRAS2 RRBP1 RRP36 RSU1 RTF1 RTF2 RTL8A RTN3 RTN4 RWDD4 RXYLT1 S100A10 S100A16 S100A4 S100A6 SAE1 SAFB SAFB2 SAMD11 SAMD9 SAMHD1 SAP18 SAR1A SAT2 SAV1 SAXO6 SCAF8 SCAMP3 SCAND1 SCARB2 SCCPDH SCN7A SCOC SCP2 SCPEP1 SCYL2 SDAD1 SDC2 SDC3 SDC4 SDF2L1 SDHAF3 SDR39U1 SEC11A SEC22C SEC23B SEC31A SEC61B SEC61G SECISBP2L SELENOH SELENON SELENOP SELENOS SELENOT SELENOW SEMA3B SEPHS2 SERF2 SERINC3 SERPINA1 SERPING1 SETBP1 SETD2 SETD3 SF3B1 SF3B2 SFRP1 SFT2D2 SFT2D3 SGCE SGK3 SGMS1 SGTB SH2D4A SH3BGR SH3BGRL SH3BGRL2 SH3BP2 SH3BP5 SH3GLB1 SH3KBP1 SHC1 SHISA2 SIAE SIAH1 SIGIRR SIGMAR1 SIL1 SIPA1L1 SIVA1 SKA2 SKAP2 SKIC8 SKP1 SLBP SLC12A1 SLC13A3 SLC15A4 SLC16A10 SLC16A12 SLC16A4 SLC16A9 SLC20A2 SLC25A3 SLC25A37 SLC25A4 SLC29A1 SLC30A7 SLC31A1 SLC31A2 SLC35A2 SLC35B1 SLC35D2 SLC35F5 SLC35F6 SLC39A1 SLC3A2 SLC40A1 SLC44A2 SLC45A1 SLC46A3 SLC48A1 SLC4A4 SLC66A2 SLC9D1 SLIRP SMAD5 SMARCA1 SMARCA4 SMC3 SMC5 SMCHD1 SMIM10 SMIM15 SMIM19 SMIM24 SMIM26 SMIM7 SMNDC1 SMS SMURF2 SMYD2 SNAP23 SNAPC2 SNCA SNRNP70 SNRPA1 SNRPC SNRPD2 SNRPD3 SNRPE SNU13 SNW1 SNX10 SNX13 SNX27 SNX5 SNX8 SOAT1 SOCS5 SOD1 SOD2 SORL1 SORT1 SOST SOX4 SOX6 SP100 SP110 SP140L SPAG9 SPARC SPATA13 SPATA20 SPCS1 SPCS2 SPIN1 SPINT2 SPP1 SPPL2A SPRY1 SPTB SPTLC2 SPTSSA SQOR SQSTM1 SREK1IP1 SRFBP1 SRGAP1 SRGAP2B SRI SRP72 SRPK2 SRRM2 SRSF10 SRSF2 SRSF3 SRSF4 SRSF5 SSNA1 SSR3 SSR4 ST3GAL1 ST3GAL6 ST6GALNAC3 ST6GALNAC4 STAG2 STAMBP STARD3NL STARD7 STAT1 STAT3 STAU1 STK16 STK3 STK33 STON2 STRBP STT3A STUB1 STX11 STX17 STXBP1 SUB1 SULF2 SULT1A1 SULT1C2 SUMF1 SUMO1 SUMO3 SUN2 SUPT16H SUPT4H1 SUPT6H SURF1 SUSD1 SUSD6 SVBP SYAP1 SYF2 SYNCRIP SYNE1 SYNGR2 SYNRG SYPL1 SYT1 TACC1 TACSTD2 TAF10 TAF1B TAGLN TAGLN2 TALDO1 TANC1 TANK TAOK1 TAP1 TARS3 TAX1BP3 TBC1D10A TBC1D15 TBC1D5 TBC1D7 TBC1D9 TBCA TBXAS1 TCAF1 TCAIM TCEAL2 TCEAL3 TCEAL4 TCEAL6 TCEAL8 TCEAL9 TCP1 TDP2 TERF2IP TET2 TEX9 TGFB1I1 TGFBR2 TGIF2 TGOLN2 TGS1 THAP11 THAP4 THAP5 THAP6 THOC1 THOC2 THRAP3 THUMPD1 TIMM10 TIMM10B TIMM13 TIMM17A TIMM44 TIMM50 TIMM8B TIMMDC1 TIMP3 TINF2 TIPRL TK2 TLE5 TLN2 TM9SF2 TM9SF3 TM9SF4 TMA16 TMED1 TMED10 TMED2 TMED3 TMED4 TMED7 TMED9 TMEM106B TMEM106C TMEM109 TMEM11 TMEM120A TMEM134 TMEM139 TMEM140 TMEM141 TMEM14A TMEM14B TMEM160 TMEM165 TMEM167B TMEM168 TMEM176A TMEM176B TMEM179B TMEM183A TMEM205 TMEM208 TMEM214 TMEM230 TMEM242 TMEM256 TMEM258 TMEM259 TMEM260 TMEM267 TMEM42 TMEM45A TMEM47 TMEM50B TMEM52B TMEM53 TMEM59 TMEM9 TMEM98 TMIE TMOD3 TMPO TMUB2 TMX4 TNF TNFRSF12A TNFRSF1A TNFSF10 TNNI1 TNS2 TOLLIP TOMM70 TOPBP1 TOX4 TP53I11 TP53RK TPD52 TPMT TPP1 TPPP3 TPR TPRA1 TRAFD1 TRAK2 TRIB2 TRIM26 TRIM38 TRIM44 TRIM8 TRIP12 TRIP6 TRIR TRMT10B TRMT11 TRPC6 TRUB1 TSC22D1 TSC22D3 TSEN15 TSEN34 TSG101 TSHZ1 TSLIG1 TSLIG2 TSLIG3A TSN TSPAN1 TSPAN2 TSPAN3 TSPAN31 TSPAN7 TSPO TSPYL1 TSR2 TSSC4 TST TSTD1 TSTD3P TTC1 TTC14 TTC19 TTC32 TTC9C TTF1 TUBA1A TUBB4B TUBGCP2 TUSC2 TUSC3 TWSG1 TXN2 TXNDC17 TXNL1 TXNRD1 TXNRD2 UBA1 UBA5 UBA52 UBAC2 UBAP2 UBE2A UBE2E2 UBE2G2 UBE2H UBE2I UBE2L6 UBE2N UBE2Q1 UBE2R2 UBE3A UBL5 UBL7 UBQLN1 UBR2 UBR3 UBR4 UBXN1 UBXN2A UBXN4 UBXN8 UCHL1 UFC1 UFL1 UGCG UGP2 UGT2A3 UGT2B7 UHMK1 UIMC1 UMOD UNC50 UPP1 UQCC2 UQCR10 UQCR11 UQCRB UQCRQ UROD USP1 USP2 USP4 USP46 USP47 USP53 UTP11 UTP14C UTP23 UTRN UVRAG UXS1 VAMP3 VAMP4 VAMP5 VAMP8 VAPA VAPB VASN VAT1 VCAM1 VCL VDAC1 VDAC2 VDAC3 VEZF1 VEZT VGLL4 VHL VIM VKORC1L1 VMA22 VPS13C VPS13D VPS26A VPS37A VPS41 VRK2 VRK3 VSIR VTI1A WAC WASHC2A WASL WBP11 WBP1L WDR1 WDR11 WDR13 WDR41 WDR43 WDR83OS WEE1 WFDC2 WHAMM WIPF2 WLS WNK1 WNT3 WRN WSB1 WT1 WWC2 WWP1 XBP1 XPA XPO1 XRCC1 YAP1 YES1 YIF1A YIPF3 YIPF5 YME1L1 YPEL3 YTHDC1 YTHDF2 YWHAG YY1 ZBTB10 ZBTB16 ZBTB20 ZBTB38 ZC3H13 ZDHHC12 ZDHHC3 ZDHHC4 ZEB2 ZFAND2A ZFAND2B ZFAND6 ZFP30 ZFP36L1 ZFP36L2 ZFPL1 ZFR ZFYVE21 ZHX1 ZKSCAN1 ZMAT2 ZMAT3 ZMAT5 ZMYM2 ZMYM4 ZMYND11 ZNF124 ZNF148 ZNF22 ZNF267 ZNF274 ZNF292 ZNF302 ZNF318 ZNF32 ZNF326 ZNF397 ZNF429 ZNF451 ZNF480 ZNF503 ZNF506 ZNF570 ZNF576 ZNF638 ZNF644 ZNF677 ZNF704 ZNF770 ZNFX1 ZNHIT6 ZRANB1 ZRSR2 ZSWIM6 ZSWIM7 ZYG11B ZYX
